Gene lists read by software from the paper's tables and supplementary files (Rummagene). Names were converted to human gene symbols, whatever the organism studied; row order is not kept.

Genes (649): A2M, AACS, ABAT, ABCA3, ABCC8, ABCG1, ACACA, ACSL3, ACTA1, ACTL6B, ACVR1C, ACVR2B, ADCY1, ADCY2, ADCY4, ADCY7, ADM, ADNP, ADRA1A, AEBP2, AFF1, AGRN, AHCTF1, ALAS1, ALDH1A2, ALDH3A1, ALDH5A1, ALPL, ANKRD1, ANP32A, ANXA5, APOBEC3F, APOC3, APOE, APP, AQP9, AREG, ARHGAP35, ARID4A, ARNT2, ASAH2, ASCL2, ASS1, ATG9A, ATM, ATP2A2, ATP5MC3, ATP6V0E1, AURKA, AVP, AVPR1A, AVPR2, B2M, BARHL1, BATF2, BCL10, BCL11B, BCL2, BCL2L1, BCL6, BCLAF1, BDNF, BECN1, BHLHE41, BIRC5, BLOC1S2, BMP4, BMP6, BOC, BRCA1, BRD7, BRF2, BZW1, C1QB, CA4, CAMK2G, CAND2, CARD9, CARTPT, CASK, CASP1, CASP6, CASP8, CBY1, CCKAR, CCNA2, CCND1, CCND2, CCNE1, CCNH, CCR1, CCR5, CD36, CD4, CD83, CDH13, CDK7, CDKN2A, CDYL, CEBPB, CELSR2, CENPK, CENPU, CFB, CHEK1, CHRNA7, CHURC1, CIB1, CITED1, CITED4, CLEC7A, CNBP, CNGA3, CNOT2, CNOT9, COL3A1, COL6A2, COMT, COX5B, CREB3L3, CREB3L4, CREBBP, CREBL2, CRYAB, CSDC2, CSDE1, CSF2RA, CSF2RB, CTBP2, CTNNBIP1, CTNND2, CTSC, CUX2, CXCL10, CXCL16, CYB561D2, CYB5B, CYBA, CYP1B1, CYP27B1, DAXX, DBH, DCN, DDB1, DDIT3, DDR1, DDX5, DGKI, DLX5, DNA2, DNAJB5, DNAJC3, DNMT3A, DNMT3B, DNTTIP1, DPYD, DR1, DRD2, DRD4, DUSP1, E2F1, E2F7, EBF1, EBF3, EDNRA, EHMT1, EHMT2, EIF2AK2, EIF4A2, ELF2, ELK4, ELL2, ELL3, ELP1, ENY2, EP300, EPO, ERCC8, ERG, ERN1, ERO1A, ETV5, ETV6, F12, FA2H, FABP4, FBXO31, FEN1, FGD4, FHL2, FOS, FOSL1, FOXC2, FOXI1, FOXJ1, FOXM1, FOXP1, FOXP2, FOXQ1, FXN, GATA2, GATA3, GATA4, GATA6, GATAD1, GCH1, GCLC, GDNF, GFPT1, GGT5, GH1, GHR, GHRL, GJA1, GLI1, GLRX2, GLUL, GNAO1, GNB1, GNG10, GNG11, GNG2, GNG8, GOT1, GPS2, GPX1, GPX2, GPX4, GPX6, GRIN1, GRIN2B, GRM2, GSTM2, GSTT1, GTF2H4, HAT1, HBP1, HBZ, HDAC4, HELT, HERPUD1, HEY1, HFE, HIPK2, HMGA2, HMGB1, HMGB2, HMGCS2, HMX1, HNF1A, HNF1B, HNRNPDL, HOXA10, HOXA4, HOXA5, HOXA9, HOXB3, HOXC4, HOXD10, HOXD9, HP, HPRT1, HR, HRH3, HRK, HSP90AB1, HSPA1A, HSPA5, HUS1, ICAM1, ID2, IGF2, IGFBP1, IL6ST, ING2, INHBA, INPPL1, INSIG1, IRF7, IRF8, IRF9, ISL2, ITGA9, ITGB2, ITGB3BP, JAZF1, JDP2, JMJD1C, JUND, KCNH1, KCNH8, KCNMA1, KDM3A, KDM5B, KHDRBS3, KLF13, KLF7, KMT5C, KRT20, L3MBTL1, LANCL2, LIN54, LITAF, LONP2, LRP6, LYN, MAGED1, MAML1, MAML3, MANF, MAP1B, MAP2K1, MAPK1, MAPK10, MAPK8IP3, MC4R, MCM6, MCM7, MDFIC, ME1, MECOM, MED12, MED13, MED17, MED22, MED23, MED24, MED28, MED30, MED6, MEF2A, MEF2C, MEF2D, MGA, MGP, MIF, MITF, MLLT1, MLLT3, MLX, MLXIP, MMP13, MMP14, MMP3, MORF4L1, MSI1, MSX2, MT-CO1, MT-CO2, MT-CYB, MT-ND1, MT-ND2, MT-ND3, MTDH, MTF1, MTOR, MUC4, MUSK, MXD4, MXI1, MYC, MYD88, NAB1, NCOA6, NCOR1, NDN, NDUFA11, NDUFA9, NDUFC2, NDUFS1, NDUFS6, NDUFV3, NEDD4, NEFL, NEIL1, NEO1, NEUROD2, NEUROG1, NEUROG3, NFIA, NFIB, NFIL3, NFKB1, NFX1, NKX2-2, NOLC1, NOS1, NOS3, NPAS2, NPAT, NR1H3, NR1I3, NR2C2, NR2F1, NR2F2, NR2F6, NR3C2, NR4A2, NR5A2, NRG1, NSD1, NTF3, NUAK2, NUFIP1, OGG1, OLIG1, ONECUT1, P2RX1, P2RX2, P2RX7, PA2G4, PANX1, PAPOLG, PASK, PAX4, PAX8, PAX9, PCDH1, PCGF2, PCGF6, PCSK1, PDE8A, PDLIM1, PDPK1, PEBP1, PER2, PGR, PHF3, PIAS3, PIAS4, PKIA, PKIG, PKLR, PLA2G5, PLAG1, PLAGL1, PLAT, PLCG1, PLCG2, PLD1, PMS2, PNRC1, POLD4, POLE2, POLH, POLR1A, POLR1E, POLR1G, POLR2A, POLR2B, POLR2E, POLR2G, POLR2J, POLR3C, POLR3K, POU3F3, POU4F1, POU6F1, PPARA, PPARGC1A, PPP1R15B, PQBP1, PRDM2, PREB, PRIM2, PRKAR1A, PRKAR1B, PRKAR2A, PRKCD, PRKCI, PRL, PRNP, PROX1, PRPF6, PRSS1, PRSS8, PSIP1, PSMB5, PSMC5, PSPC1, PSPH, PTAFR, PTGES, PTPN11, PTPN2, PTTG1, PUS1, RAD18, RAD23B, RAI1, RB1CC1, RBAK, RBFOX2, RBM15B, RBP4, RCOR2, RECQL, RERE, REST, REV3L, RFC2, RFC3, RFX5, RFX7, RGS9, RHOC, RIPK1, RIPK2, RNF10, RNF141, RPA1, RPA2, RPAIN, RPS6KA5, RRN3, RUNX1T1, RXRA, RXRG, RYBP, RYR1, RYR2, SARNP, SCAP, SCARB1, SCGB1A1, SDF4, SEC61A1, SELL, SELP, SERPINE1, SERPINF2, SETD2, SGK1, SIM2, SIN3A, SIRT3, SLC18A2, SLC22A6, SLC25A13, SLC25A36, SLC27A1, SLC2A8, SLK, SMAD3, SMARCA1, SMARCC1, SMPD1, SMYD1, SNIP1, SNRPN, SOX11, SOX18, SOX2, SP110, SPDYA, SPP1, SRFBP1, ST18, STAR, STAT4, STAT5A, STK11, STK16, STRADB, SYK, TAF1, TAF1D, TAF7L, TAF8, TBL1XR1, TBR1, TCEA1, TCEAL8, TCF25, TCF4, TCF7, TDG, TERF1, TF, TFEC, TFRC, TGFB2, TGFB3, TH, THBD, TIGD5, TIMP1, TIMP3, TIPIN, TJP2, TLE1, TLE2, TLR2, TLR4, TMEM215, TNF, TNFAIP1, TNRC6A, TOP2A, TOPBP1, TP53BP1, TRAK2, TRIM24, TRIM25, TRIM28, TRIM66, TRIP4, TRPS1, TRPV4, TSC1, TSC22D3, TSHZ1, TSKS, TTC3, TTC5, TUT4, TXNIP, TXNRD1, TXNRD2, UBC, UCN, UCP1, UHRF1, ULK1, UNCX, UQCRQ, VAX2, VCAN, VGF, VKORC1, VPS4B, WWTR1, XPC, XRCC2, YWHAH, ZC3H8, ZEB1, ZFHX3, ZFHX4, ZHX2, ZIC3, ZNF124, ZNF18, ZNF184, ZNF23, ZNF24, ZNF462, ZNF667, ZNF8
Column: 1471-2164-14-413-S1.xls-Sheet1-Unnamed_1
Caption: The mitochondrial genome consists of ~**1**  Additional file 1: Table S1List of select biological processes with an EASE score of < 0.05 and their corresponding genes  Click here for file

Paper: PMC3701563
